Gene lists read by software from the paper's tables and supplementary files (Rummagene). Names were converted to human gene symbols, whatever the organism studied; row order is not kept.

Genes (7): IL1B, IL6, JUN, EGR1, CDKN1A, ATF3, CD44
Column: fmolb-09-992044.nxml--Gene_symbol
Caption: IL6, CDKN1A, IL1B, EGR1, JUN, and CD44 were identified with red nodes (Figure 4B; **Table 1**)  The seven first-level hub genesATF3IL6CDKN1AIL1BEGR1JUNCD44

Genes (10): CD44, EGR1, GDF15, CDKN1A, ATF3, IL6, IL1B, ZEB1, JUN, ZFP36
Column: Table2.XLSX-Sheet1-Unnamed_1
Caption: Click here for additional data file

Paper: PMC9465169
